Paper: PMC8433590
Gene lists read by software from the paper's tables and supplementary files (Rummagene). Names were converted to human gene symbols, whatever the organism studied; row order is not kept.

Column: 5963868.f2.docx-1-GeneSymbol
Caption: Table S1: clinical information of samples with radiotherapy response information. Table S2: genes in the red module. Table S3: the information of GO analysis based on the identified genes. Table S4: the information of KEGG analysis based on the identified genes  Click here for additional data file
Genes (89): PTH, NKAIN4, WNT5B, HMGA2, CSF3, DPF1, PTPRN, SLC6A11, IL13RA2, PTPRR, IL11, ANO1, FOLR3, VGLL1, ZFR2, NT5E, ACOD1, ERP27, SORCS1, STMN4, TREML2, RBM46, LAMC2, LEFTY2, FAM163A, NKX2-4, HAS1, DPP6, FGF5, ABHD12B, ADAMTS18, MMP20, NTSR1, SLC27A6, APOL1, PKP2, PCDHB8, PLEKHA6, HNF4A, NKX2-3, CWH43, SLCO1B3, LAMA3, GFAP, CRP, DISP2, KCNJ1, SLC13A5, TBR1, IL1A, CALB1, ADCY2, AKAP12, MYH15, VIP, KCNA1, CDH12, TRHDE, MYO16, SYT16, RPE65, SLC14A1, MAGEC2, PLCZ1, KCNS1, SPX, ADGRB3, TINAGL1, GATA5, ZFHX4, BRDT, RGS20, PNLDC1, GSDME, TOX2, GCK, THRB, PAX8, MYPN, NPFFR2, VGF, SLC22A2, RTBDN, ELAVL2, UNC13A, HBQ1, NEFH, GRIA3, MYOCD

Column: 5963868.f2.docx-1-GeneSymbol_1
Genes (85): ZNF732, ADRA1D, IRX1, SPMIP5, EPHX4, RP1L1, SP8, ECEL1, FBXO39, ASPNAT, DNASE1L3, PCDH9, PHYHIPL, ALPP, ALKAL2, DAB1, PDPN, UGT3A2, LEMD1, KLK4, PTX3, TCERG1L, WDR87, BRINP3, IGFN1, KCTD8, MAGEC1, NTNG1, CTNND2, IRX2, ELFN2, SUN3, GAGE2A, ODAPH, SLC22A1, DNER, XDH, SOX1, TMEM92, ZBED2, WT1, IL1RAPL1, CCK, SOAT2, C8orf74, ASB5, TRDN, LVRN, CYP27C1, COL22A1, INSC, GOLGA7B, LRRC2, RNASE7, CIDEA, HIPK4, TH, EYS, FRMPD4, GPR78, STC1, FLRT2, CDH2, VSTM1, PSG6, IL24, TMEM151A, WNT7A, KCNJ12, CITED4, MGAT5B, LDHC, CDA, GLYATL2, FOXL1, NPTX1, SPRED3, RGS7, LRRC38, TNFRSF10D, AFF2, GGT6, ANKRD33, NLRP7, CT55
